Source: Rummagene, which extracts columns of genes from supplementary tables. Genes are given as human symbols even where the study used another organism, and not in the table's order.

Genes (6): CD274 CDH1 MSH6 PDCD1LG2 SNAI1 TP53
Column: fimmu-16-1550651.nxml-Table_1-Gene

Genes (30): ACTB ATM B2M CD274 CDH1 CTNNB1 CTNND1 EGF ERBB2 GAPDH HPRT1 KLRG1 MDM4 MLH1 MMP2 MSH6 PDCD1LG2 RARA RPL19 RPL27 RXRA SNAI1 SNAI2 SRC TBP TP53 VCL WNT1 WNT7A ZEB1
Column: Table1.docx-0-Probe_name

Paper: PMC12240786
